Paper: PMC11612305
Source: Rummagene, which extracts columns of genes from supplementary tables. Genes are given as human symbols even where the study used another organism, and not in the table's order.

Column: 41598_2024_Article_81486.nxml-Table_1-Gene
Genes (9): CAVIN1 CCDC88C CDH2 FN1 HIF3A HLA-DQA1 IFNLR1 SEC14L1 WNK2

Column: 41598_2024_81486_MOESM4_ESM.csv--UCSC_RefGene_Name
Genes (30): ADAMTS12 AGO2 CAVIN1 CCDC88C CDH2 CNGB1 ELOVL7 FN1 GDAP2 HFE HIF3A HLA-DQA1 HOXA3 HYI IFNLR1 KIAA0040 KIF26B NR4A2 OCA2 PCDHA6 PROCA1 RBFOX3 RNF11 SEC14L1 SLC38A10 TMEM132D TMEM190 VGLL4 WNK2 ZCCHC14

Column: 41598_2024_81486_MOESM4_ESM.csv--GencodeBasicV12_NAME
Genes (18): CCDC88C CNGB1 GDAP2 HIF3A HLA-DQA1 HOXA3 HOXD11 HYI IFNLR1 KIAA0040 KIF26B PCDHA7 PROCA1 RBFOX3 RNF11 SEC14L1 VGLL4 WNK2
